Paper: PMC9289210
Gene lists read by software from the paper's tables and supplementary files (Rummagene). Names were converted to human gene symbols, whatever the organism studied; row order is not kept.

Column: Table5.DOCX-0-Left_side_origination
Caption: Click here for additional data file
Genes (50): EPHA5, BCLAF1, PRKDC, APC, EPHB6, SOX9, MXRA5, PIK3CA, AR, KMT2C, ZFHX3, TET1, CHEK2, XIRP2, ARID1A, TP53, CREBBP, FANCD2, FIP1L1, LATS2, EPHA7, MUC17, COL5A3, BRCA2, SOS1, SMAD3, ARID1B, SMAD4, KMT2D, KMT2B, CDC27, TCF7L2, ERCC5, GRIN2A, ANK3, KMT2A, FLG, KRAS, ATR, FANCM, SMAD2, PTPRT, SACS, FAT1, TSC2, AMER1, FBXW7, ATM, TET2, LRRK2

Column: Table5.DOCX-0-Right_side_origination
Caption: Click here for additional data file
Genes (50): KMT2C, ERG, ALK, CCNE1, EPHB1, CNBD1, CNKSR1, CTNNB1, LRRK2, PTPRD, ACVR2A, CIC, MXRA5, FLG, CHEK2, KMT2A, EZH1, NSD1, HNF1A, VEZF1, PIK3R1, CREBBP, ERBB3, ATR, SMAD4, KMT2D, TCF7L2, NAV3, XIRP2, AMER1, ATRX, APC, ERCC5, PIK3CA, TP53, BCLAF1, EP300, MUC17, ZFHX3, EPPK1, FAT1, CD1D, CUX1, SETD2, PTCH1, KRAS, GRIN2A, RAD54L, SACS, BRCA2

Column: Table2.XLSX-620_genes-620_cancer-related_genes_in_targeted_panel
Caption: Click here for additional data file
Genes (61): FIP1L1, PIK3R1, SMARCA4, HSP90AB1, XIRP2, B2M, MST1R, MDM2, NF2, REL, ITPKB, SEPTIN12, RAB35, ABL1, PDSS2, FBXW7, IKBKE, H3C11, MYOCD, AKT3, LATS1, EGFR, STAT5B, MITF, BRD4, RUNX1, TAF1, CHD4, U2AF1, MAP3K1, YAP1, EWSR1, FANCB, H1-4, SOX17, POLD1, GLI1, GRIN2A, FOXO1, SIN3A, ATM, RAD51D, APOL2, KEL, NPM1, INSR, PRKAR1A, PAX5, EPHA2, CDK8, BCLAF1, CD70, TERT, TNF, TRAF7, CBL, DNAH12, ERCC1, CUX1, RPL22, OMA1

Column: Table2.XLSX-620_genes-Unnamed_1
Caption: Click here for additional data file
Genes (62): SERPINB13, PGR, INSRR, ATP5F1B, CDKN1A, MTOR, MLH1, PIK3R2, FGF19, FOXP1, GSK3B, CXCR4, KIF5B, MDM4, SMARCB1, NRAS, PBRM1, B4GALT3, ICOSLG, RXRA, ALK, RPL5, SOX2, NFE2L2, OR4A16, TET1, GNA11, EPHA3, CCDC120, FANCC, RAD52, TRIM23, ACO1, CD74, BABAM2, STAT6, EXT1, BCOR, CHD8, JAK1, TAP1, FLCN, MYOD1, RAB40A, CRKL, IKZF1, LATS2, XPA, AR, RET, PRKDC, SIRT4, YES1, MAP3K13, H3C12, USP9X, POLE, DNAJB1, TNFAIP3, ERCC2, H2BC5, EGR3

Column: Table2.XLSX-620_genes-Unnamed_2
Caption: Click here for additional data file
Genes (62): RYBP, NSD1, SETBP1, GUSB, PHF6, CD79A, ACVR1, LCTL, PRX, ZFHX3, CHEK1, MECOM, NFE2L3, DAXX, VEGFA, BRIP1, XPC, TSC1, RFC1, PCBP1, GNA13, FGF3, TNFRSF14, EPHA5, CCDC6, IL10, STK11, EXT2, ERCC3, FOXQ1, H3C1, NAB2, EIF1AX, OR52N1, BHMT2, ALKBH6, FANCD2, ARAF, ID3, RAD54L, SLC1A3, CRLF2, INTS12, DNER, TET2, FLG, KIT, MUC17, SOX9, JAK2, MAP4K3, H4C5, ATR, RAC1, MLH3, TBC1D12, RPP30, CDKN1B, POLQ, BAP1, SMARCD1, PIK3R3

Column: Table2.XLSX-620_genes-Unnamed_3
Caption: Click here for additional data file
Genes (62): OTUD7A, IDH1, EIF2S2, IPO7, LIFR, NAV3, SACS, SETD2, TFE3, DNMT1, BARD1, NTN4, MORC4, H3C13, SLC26A3, IL7R, BICC1, ZNF180, SPEN, SMC1A, XPO1, ATRX, VEZF1, ACVR1B, POU2AF1, FRMD7, FGF4, FLI1, H3-3A, PCNA, CDKN1C, RAD1, TSC2, CD79B, KLF4, CCND1, DCUN1D1, PTCH1, FANCE, ALOX12B, EZH1, BTK, MED12, EPHA7, PIM1, COP1, RPS15, CSF1R, JAK3, TBL1XR1, MAPK1, NFKBIA, WHR1, RAD9A, ERCC4, ARHGAP35, CHEK2, GNAQ, PHOX2B, MUTYH, H3C2, TOP1

Column: Table2.XLSX-620_genes-Unnamed_4
Caption: Click here for additional data file
Genes (62): CIC, POU2F2, EIF4A2, MXRA5, ZNF471, PDAP1, XRCC1, SMC3, PAK1, C3orf70, AURKA, ERCC5, TGFBR1, RAD17, RAF1, CSF3R, ARID1A, PLCG2, VHL, FANCF, SLC44A3, DDR2, EPHB1, TSHR, NBN, NTRK1, GNAS, CDKN2A, CCND2, ACVR2A, PIK3C2G, STK40, PTEN, BIRC3, MED23, BBC3, SPOP, NKX2-1, SETDB1, KLHL8, MAPK3, FLT1, EZH2, LMO1, JUN, ALPK2, RPS2, FUBP1, ING1, DNMT3A, SDHA, MPL, CDC27, IRF1, TBX3, H3C3, H3-3B, FGFBP1, IDH2, TP53, H3-4, RHEB

Column: Table2.XLSX-620_genes-Unnamed_5
Caption: Click here for additional data file
Genes (62): CDC73, RARA, RAD21, SF3B1, TSHZ2, SRC, GNB1, FGFR1, IFNGR1, RHOA, KMT2A, DNMT3B, ELOC, TGFBR2, AURKB, PLK2, MPO, PPM1D, PDCD1, EIF4E, MEF2B, MAPK8IP1, FYN, CALR, PTPN11, HLA-A, PIK3C3, ACVR2B, ARID1B, TP53BP1, FLT3, SMO, NBPF1, INHA, EPHB6, FANCG, CCND3, H3-5, CNBD1, CDKN2B, AMER1, PAK5, NTRK2, BLM, SLC4A5, SDHAF2, XRCC2, VTCN1, RPS6KA4, BCL10, CTCF, KDM5A, STX2, ERG, ZNF483, NKX3-1, DDX3X, H3C4, MYB, LRRK2, IRF4, EZR

Column: Table2.XLSX-620_genes-Unnamed_6
Caption: Click here for additional data file
Genes (62): SDHB, KDM5C, IRF6, SGK1, TIMM17A, CAP2, PDCD2L, INHBA, DDX5, SND1, IFNGR2, KMT2B, NOTCH1, TSHZ3, ARID2, DOT1L, MEN1, HLA-B, MALT1, EPPK1, WASF3, NTRK3, ANK3, HDAC1, AXIN1, RPS6KB2, H3C6, GNPTAB, BCL2, BMPR1A, FGFR2, RASA1, XRCC3, PIK3CA, ERRFI1, TP63, MYC, PPP2R1A, RAD50, CTLA4, TCF3, MRE11, SLX4, CDH1, ELF3, FANCI, ADNP, CCNE1, CDKN2C, SUFU, CNKSR1, FLT4, PTPRD, PALB2, PMAIP1, MAX, RICTOR, NCOA3, CIMIP2A, GAPDH, ZNF620, SRSF2

Column: Table2.XLSX-620_genes-Unnamed_7
Caption: Click here for additional data file
Genes (62): FGFR3, NOTCH2, PPP6C, RB1, WRN, SNX25, TENT4B, PDGFRA, GOT1, ERBB2, MSH2, FOXA1, TPX2, MBD1, SDHC, TTLL9, MET, ARID5B, RPTOR, INPP4A, AJUBA, ABRAXAS1, STAG2, CD1D, CTNNB1, TCF7L2, HDAC2, FANCL, MAP2K1, GATA1, COL5A1, AXIN2, BRAF, SH2B3, E2F3, CARD11, CDK12, IGF1, TLR4, RIT1, ANKRD11, ZNF750, EML4, PMS1, CEBPA, KDM6A, IRS1, NUP210L, BCL2L1, SMAD2, DIAPH1, H3C7, PIK3CB, XRCC4, NCOR1, HNF1A, RAD51, PTPRS, ESR1, MYCL, SUZ12, KMT2C

Column: Table2.XLSX-620_genes-Unnamed_8
Caption: Click here for additional data file
Genes (62): NOTCH3, NUP93, PIK3CD, ETV1, ZRANB3, PDGFRB, XRCC5, PRKN, GPS2, PTPRT, AKT1, MYCN, TRAF2, SOCS1, AXL, SDHD, DICER1, FGFR4, MGA, SMAD3, TENT5C, MSH6, RRM1, TXNDC8, APC, WT1, SYK, PRDM1, TCP11L2, RAD51B, H3C8, CDK4, TMEM127, BRCA1, IRS2, IGF1R, HGF, COL5A3, EP300, INPP4B, BCL2L11, RBM10, GATA2, MCL1, SH2D1A, KDR, CASP8, CD274, KMT2D, ERBB3, CENPA, FOXA2, ASXL1, FANCM, EED, MAP2K2, NEGR1, PMS2, RNF43, CUL3, STAT3, HOXB13

Column: Table2.XLSX-620_genes-Unnamed_9
Caption: Click here for additional data file
Genes (62): EPCAM, ODAM, KEAP1, IGF2, FH, SELP, CBFB, CEP76, TACC3, AKT2, BRCA2, KRAS, GATA3, PIK3CG, BCL6, H1-2, ITGB7, CDK6, PARP1, ETV6, PNRC1, PRKACA, STAT5A, XIAP, TRAF3, MDC1, QKI, CREBBP, EGFL7, FOXL2, ASXL2, CD276, HRAS, FAT1, RECQL4, AZGP1, PDPK1, CUL4B, SOS1, TYK2, TMPRSS2, SHQ1, ROS1, ZRSR2, SMAD4, NF1, RSBN1L, NOTCH4, APLNR, MYD88, XRCC6, MST1, DIS3, TDRD10, RAD51C, H3C10, GREM1, FANCA, ERBB4, MAP2K4, INPPL1, MICAL2

Column: Table6.DOCX-0-Gene
Caption: Click here for additional data file
Genes (10): EPPK1, AMER1, CD1D, PIK3R1, EZH1, NSD1, HNF1A, ACVR2A, EPHB1, KRAS

Column: Table4.DOCX-0-Tumor_Seq_Allele2
Caption: Click here for additional data file
Genes (40): NTRK1, NTRK3, PDGFRB, FLT3, RASA1, RET, FGFR4, MET, HRAS, KRAS, FGFR2, NF1, ERRFI1, SOS1, ROS1, RAF1, IRS1, SMAD3, INSRR, FGFR3, ERBB2, NTRK2, ARHGAP35, IGF1R, ALK, INSR, IRS2, BRAF, MAP2K1, NRAS, KIT, ERBB3, SMAD4, PDGFRA, SMAD2, ERBB4, MAPK1, EGFR, FGFR1, PTPN11
